Paper: PMC7648023
Gene lists read by software from the paper's tables and supplementary files (Rummagene). Names were converted to human gene symbols, whatever the organism studied; row order is not kept.

Column: CAS-111-4288-s009.xlsx-Sheet1-Unnamed_1
Caption: Supplementary Material  Click here for additional data file
Genes (97): ACAA1, ACAA2, ACADM, ACAT1, ACAT2, ACY1, ADH1B, AKR1A1, ALDH2, ALDOA, ALDOB, APOA2, ASS1, BLVRB, CALM3, CAP1, CAT, CFL1, CLTC, CMPK1, CPS1, CRYZ, DCXR, ECHS1, EEF1A1, EEF1D, EEF1G, EEF2, EIF4A1, FASN, FGA, FN1, GDI2, GLUD1, GOT1, GSTO1, H1-5, HADHA, HADHB, HMGCS2, HNRNPA2B1, HNRNPK, HNRNPM, HSP90AA1, HSP90AB1, HSPA5, HSPA8, HSPA9, HSPB1, HSPD1, IDH2, IGL, KRT18, LAP3, LASP1, LMNA, MAOB, MDH2, MIF, MPST, MTHFD1, MYH9, NIT2, NME1-NME2, NPM1, OTC, PCBP1, PCK2, PDIA3, PDIA6, PEBP1, PGD, PGK1, PLEC, PPIA, PPIB, PSMA1, PSMA6, QDPR, RAN, RPL11, RPL5, RPS19, RPS2, RPS21, RPS3, RPSA, SFPQ, SLC25A5, TALDO1, TKT, TUBA1B, TUBB4B, UBA1, UGDH, VDAC1, YWHAZ

Column: CAS-111-4288-s008.xlsx-Sheet1-Unnamed_1
Caption: Supplementary Material  Click here for additional data file
Genes (1789): A1BG, A1CF, A2M, AADAC, AADAT, AARS1, AASS, ABAT, ABCB8, ABCD1, ABCD3, ABCF1, ABCF2, ABHD14B, ABRACL, ACAA1, ACAA2, ACACB, ACAD11, ACADM, ACADS, ACADSB, ACADVL, ACAT1, ACAT2, ACLY, ACO1, ACO2, ACOT1, ACOT13, ACOT8, ACOT9, ACOX1, ACOX2, ACP1, ACSF2, ACSL1, ACSL4, ACSL5, ACSM1, ACSM2A, ACSM2B, ACSM3, ACSS2, ACTB, ACTBL2, ACTC1, ACTG1, ACTN1, ACTN4, ACTR1A, ACTR2, ACTR3, ACY1, ADAR, ADH1A, ADH1B, ADH1C, ADH4, ADH5, ADH6, ADHFE1, ADK, ADSL, ADSS2, AFG3L2, AFMID, AFP, AGL, AGMAT, AGRN, AGXT, AGXT2, AHCY, AHNAK, AHSG, AIFM1, AIMP1, AIMP2, AK1, AK2, AK3, AK4, AKAP1, AKR1A1, AKR1B1, AKR1B10, AKR1C1, AKR1C2, AKR1C3, AKR1C4, AKR1D1, AKR7A2, AKR7A3, AKR7L, ALAD, ALCAM, ALDH16A1, ALDH18A1, ALDH1A1, ALDH1B1, ALDH1L1, ALDH2, ALDH3A2, ALDH4A1, ALDH5A1, ALDH6A1, ALDH7A1, ALDH8A1, ALDH9A1, ALDOA, ALDOB, ALDOC, ALYREF, AMACR, AMBP, AMDHD1, AMPD2, ANG, ANGPTL3, ANGPTL6, ANP32A, ANP32B, ANPEP, ANXA1, ANXA11, ANXA2, ANXA3, ANXA4, ANXA5, ANXA6, ANXA7, AOC3, AOX1, AP2A2, AP3D1, APCS, APEH, APEX1, API5, APMAP, APOA1, APOA2, APOB, APOC1, APOC2, APOC3, APOD, APOE, APOH, APOL2, APPL2, APRT, ARCN1, ARFGAP3, ARG1, ARHGAP1, ARHGDIA, ARHGDIB, ARHGEF10L, ARL6IP5, ARPC1B, ARPC3, ARPC4, ARPC5, ARPP19, ASAH1, ASGR1, ASH1L, ASL, ASPDH, ASPH, ASPN, ASS1, ATAD3A, ATIC, ATL2, ATOX1, ATP1A1, ATP2A2, ATP2B2, ATP5F1A, ATP5F1B, ATP5F1C, ATP5F1D, ATP5F1E, ATP5IF1, ATP5ME, ATP5MF, ATP5MF-PTCD1, ATP5MG, ATP5PB, ATP5PD, ATP5PF, ATP5PO, ATP6V1A, ATP6V1B2, ATP6V1E1, ATP6V1G1, ATXN2, ATXN2L, AZGP1, AZU1, B2M, BAAT, BAIAP2L1, BANF1, BAX, BBOX1, BCAP31, BCKDHA, BCKDHB, BCKDK, BCLAF1, BDH1, BDH2, BGN, BHMT, BHMT2, BID, BIN1, BKGD, BLVRA, BLVRB, BOLA2B, BOP1, BPHL, BPNT1, BSN, BTF3, BTF3L4, C1QB, C1QBP, C1QC, C1R, C1S, C2orf72, C3, C4A, C4BPA, C5, C8orf82, C9, CA1, CA2, CACYBP, CAD, CADM1, CAGE1, CALD1, CALM3, CALR, CALU, CAMK2D, CAMP, CAND1, CANX, CAP1, CAPG, CAPN1, CAPNS1, CAPRIN1, CAPZA1, CAPZA2, CAPZB, CARHSP1, CAT, CAVIN1, CBR1, CBR3, CBR4, CBS, CBX3, CCAR2, CCDC47, CCNG1, CCS, CCT2, CCT3, CCT4, CCT5, CCT6A, CCT7, CCT8, CD14, CD163, CD38, CD59, CD7, CD99, CDA, CDC42BPB, CDH13, CDH2, CDKN2AIP, CDV3, CENPV, CERS2, CES1, CES2, CFB, CFHR1, CFHR2, CFHR3, CFL1, CFL2, CGN, CGNL1, CHCHD10, CHCHD3, CHCHD5, CHDH, CHMP2A, CHMP4B, CHTOP, CIAO1, CIRBP, CISD1, CISD3, CKAP4, CKB, CKMT1A, CLEC4G, CLGN, CLIC1, CLIC4, CLINT1, CLPTM1, CLTA, CLTC, CLU, CLYBL, CMAS, CMBL, CMC1, CMPK1, CNBP, CNDP2, CNN2, CNN3, CNOT9, CNPY2, COA3, COA4, COA6, COASY, COL14A1, COL15A1, COL18A1, COL1A1, COL1A2, COL4A1, COL4A2, COL5A1, COL6A1, COL6A2, COL6A3, COL6A6, COLGALT1, COMT, COPA, COPB2, COPE, COPG1, COPS4, COPS5, COPZ1, COQ5, CORO1A, CORO1B, CORO1C, CORO7, COTL1, COX4I1, COX5A, COX5B, COX6A1, COX6B1, COX6C, COX7A2, COXFA4, CP, CPD, CPNE1, CPOX, CPPED1, CPS1, CPT1A, CPT2, CPVL, CRAT, CREG1, CRIP2, CROCC, CRYL1, CRYZ, CS, CSE1L, CSNK2A1, CSRP1, CSRP2, CSTB, CSTF2, CT45A3, CT47A1, CTBP1, CTH, CTNNA1, CTNNB1, CTNND1, CTSA, CTSB, CTSC, CTSD, CTSG, CTSL, CTSZ, CTTN, CUTA, CXCL12, CYB5A, CYB5B, CYB5R1, CYB5R3, CYBB, CYC1, CYCS, CYP1A2, CYP27A1, CYP2A6, CYP2C8, CYP2C9, CYP2D6, CYP2E1, CYP3A4, CYP3A5, CYP4A11, CYP4F2, CYP51A1, CYRIB, DAP, DARS1, DAZAP1, DBI, DBNL, DBT, DCN, DCPS, DCTN2, DCXR, DDAH1, DDAH2, DDB1, DDC, DDI2, DDOST, DDT, DDX1, DDX17, DDX19A, DDX21, DDX39B, DDX3X, DDX5, DDX54, DECR1, DECR2, DEFA3, DEK, DENR, DERA, DHCR24, DHCR7, DHRS1, DHRS4, DHTKD1, DHX9, DLAT, DLD, DLST, DMGDH, DNAH6, DNAJA1, DNAJA2, DNAJB1, DNAJB11, DNAJC3, DNASE2, DNPH1, DPP3, DPP7, DPP9, DPT, DPY30, DPYD, DPYS, DPYSL2, DPYSL3, DRG1, DSG2, DSP, DSTN, DTD1, DTNA, DUSP3, DUSP9, DYNC1H1, DYNC1I2, DYNC1LI2, DYNLRB1, EBP, ECH1, ECHDC2, ECHDC3, ECHS1, ECI1, ECI2, ECM1, EDF1, EEF1A1, EEF1A2, EEF1D, EEF1E1, EEF1G, EEF2, EFEMP1, EFHD2, EGFR, EHD3, EHD4, EHHADH, EIF2S1, EIF2S3B, EIF3A, EIF3B, EIF3C, EIF3D, EIF3E, EIF3F, EIF3H, EIF3I, EIF3L, EIF4A1, EIF4A2, EIF4A3, EIF4EBP1, EIF4EBP2, EIF4G1, EIF4H, EIF5A, EIF6, ELANE, ELAVL1, ELOC, EMD, EMG1, EMILIN1, EML4, ENO1, ENO3, ENPP1, ENTPD5, ENY2, EPB41L2, EPCAM, EPHX1, EPHX2, EPN1, EPPK1, EPRS1, EPS8L2, ERAP1, ERBB4, ERH, ERLIN1, ERLIN2, ERO1A, ERP29, ERP44, ERVFC1, ESD, ESYT1, ETF1, ETFA, ETFB, ETFDH, ETHE1, EWSR1, EZR, F11R, F2, F7, FABP1, FABP3, FABP5, FAH, FAHD1, FAHD2A, FAM120A, FAM151A, FAM162A, FAM3C, FANCA, FARSA, FARSB, FASN, FAU, FBL, FBLN1, FBLN5, FBN1, FBN2, FBP1, FCGR3A, FDPS, FDX1, FER1L5, FERMT2, FGA, FGB, FGFR1, FGG, FGGY, FH, FILIP1L, FKBP1A, FKBP2, FKBP3, FKBP4, FLNA, FLNB, FMO3, FMO5, FMR1, FN1, FN3K, FNTA, FSCN1, FSIP2, FTCD, FTH1, FTL, FUBP1, FUCA1, FUNDC2, FUS, G3BP1, G6PD, GAA, GAGE13, GAGE2E, GALE, GALK1, GALM, GALT, GAMT, GAPDH, GATD3, GATM, GBE1, GBP1, GC, GCAT, GCDH, GCHFR, GCLC, GCLM, GCN1, GCSH, GDI1, GDI2, GFUS, GGH, GGPS1, GGT1, GGT5, GIMAP1, GLDC, GLO1, GLOD4, GLRX, GLS2, GLUD1, GLUL, GLYAT, GLYATL1, GLYCTK, GMPPA, GMPR2, GMPS, GNB1, GNB2, GNG12, GNG5, GNG8, GNMT, GNPDA1, GNS, GOLGA2, GON7, GOSR1, GOT1, GOT2, GPD1, GPHN, GPI, GPT, GPX1, GPX4, GRHPR, GRIN3A, GRN, GRPEL1, GSN, GSPT1, GSS, GSTA1, GSTA2, GSTK1, GSTM1, GSTM3, GSTO1, GSTP1, GSTT1, GSTZ1, GYS2, H1-0, H1-2, H1-3, H1-4, H1-5, H2AC20, H2AC6, H2AX, H2AZ2, H2BC12, H2BC14, H2BC17, H2BC9, H3-3B, H3-7, H3C1, H3C15, H4C8, H6PD, HAAO, HACD3, HACL1, HACL2, HADH, HADHA, HADHB, HAGH, HAL, HAO1, HAO2, HBA2, HBB, HBD, HBG1, HBG2, HCLS1, HDDC3, HDGF, HDHD3, HDHD5, HDLBP, HEBP1, HEXA, HEXB, HGD, HIBADH, HIBCH, HIGD1A, HINT1, HINT2, HIP1R, HKDC1, HLA-A, HLA-B, HLA-C, HLA-DRB1, HLA-DRB4, HMGA1, HMGA2, HMGB1, HMGB2, HMGCL, HMGCS1, HMGCS2, HMGN4, HMOX1, HNMT, HNRNPA0, HNRNPA1, HNRNPA2B1, HNRNPA3, HNRNPAB, HNRNPC, HNRNPD, HNRNPDL, HNRNPF, HNRNPH1, HNRNPH2, HNRNPH3, HNRNPK, HNRNPL, HNRNPM, HNRNPR, HNRNPU, HOGA1, HOOK1, HP, HP1BP3, HPCAL4, HPD, HPGD, HPX, HRG, HSD11B1, HSD17B10, HSD17B13, HSD17B14, HSD17B2, HSD17B4, HSD17B6, HSD17B8, HSDL2, HSP90AA1, HSP90AB1, HSPA1A, HSPA4, HSPA5, HSPA6, HSPA8, HSPA9, HSPB1, HSPB6, HSPD1, HSPE1, HSPE1-MOB4, HSPG2, HSPH1, HTATIP2, HYOU1, IARS1, IARS2, IBA57, ICAM1, IDH1, IDH2, IDH3A, IDH3B, IDH3G, IDI1, IFI30, IFI35, IGF2BP3, IGF2R, IGFBP7, IGH, IGK, IGL, IGSF8, ILF3, IMMT, IMPDH2, INHBE, INPP1, IQGAP1, IQGAP2, ISOC2, ITGA1, ITGAM, ITGB1, ITGB2, ITGB6, ITIH1, ITIH2, ITIH4, ITPA, IVD, JCHAIN, JPT1, KARS1, KATNAL2, KCNT1, KCTD12, KGD4, KHDRBS1, KHK, KHSRP, KIAA1328, KIF1A, KIF20B, KIF5C, KLC4, KMO, KNG1, KPNA3, KPNA4, KPNB1, KRT1, KRT17, KRT18, KRT7, KRT9, KTN1, KYNU, LACTB, LACTB2, LAD1, LAMA5, LAMC1, LAMP1, LAMTOR1, LAP3, LARS1, LASP1, LCN2, LCP1, LDHA, LDHB, LDHD, LEMD2, LGALS1, LGALS3BP, LGALS4, LHPP, LIMA1, LIMD1, LMAN1, LMAN2, LMNA, LMNB1, LMNB2, LMO7, LONP1, LPA, LPP, LRP1, LRPAP1, LRPPRC, LRRC47, LRRC59, LSM2, LSP1, LSS, LTA4H, LTBP2, LTF, LUC7L2, LUM, LXN, LYPLA1, LYPLAL1, LYZ, MACROH2A1, MANF, MAOA, MAOB, MAP4, MAPK1, MAPK1IP1L, MAPK3, MAPRE1, MAPRE2, MARCKS, MARCKSL1, MAT1A, MAT2A, MAT2B, MATR3, MBL2, MBNL1, MCCC1, MCCC2, MCM3, MCM7, MCRIP2, MDH1, MDH2, MDK, ME1, ME2, METAP2, MFAP4, MFAP5, MGMT, MGST1, MIA3, MIF, MIX23, MLEC, MMAB, MMP9, MMS19, MMUT, MPC2, MPI, MPO, MPPED2, MPST, MRPL53, MRPS23, MRPS35, MSN, MT-ATP8, MT1E, MT1F, MT1G, MT1H, MT1X, MT2A, MTCH2, MTDH, MTHFD1, MTHFS, MTPN, MTTP, MUC13, MVK, MVP, MX1, MYDGF, MYH10, MYH11, MYH14, MYH9, MYL1, MYL12A, MYL6, MYL9, MYO1B, MYO1C, MYO6, MZB1, NAA50, NAAA, NACA, NADK2, NAMPT, NANS, NAP1L1, NAP1L4, NAPA, NAPRT, NARS1, NASP, NAT10, NBAS, NBPF4, NCLN, NDRG1, NDRG2, NDUFA2, NDUFA5, NDUFA7, NDUFA8, NDUFB1, NDUFB10, NDUFB4, NDUFC2-KCTD14, NDUFS1, NDUFS4, NDUFS6, NDUFS8, NDUFV1, NDUFV2, NEU1, NF2, NFKB1, NFS1, NHERF1, NHERF2, NID1, NID2, NIPSNAP1, NIT1, NIT2, NME1-NME2, NME2, NMT1, NNMT, NNT, NONO, NOP10, NOP56, NOP58, NPC2, NPEPPS, NPLOC4, NPM1, NPM3, NPTN, NQO2, NSD1, NSDHL, NSF, NSFL1C, NSUN2, NT5C, NUBP2, NUCB1, NUCKS1, NUCLEOLIN, NUDC, NUDT5, NUMA1, NUP93, NUTF2, OAT, OCIAD1, OGDH, OGDHL, OGFR, OGN, OLA1, OPA1, OPLAH, OPN3, OPTN, ORM1, OTC, OTUB1, OXCT1, OXSM, P4HA1, P4HB, PA2G4, PABPC1, PABPN1, PACSIN2, PACSIN3, PAFAH1B3, PAGE1, PAGE5, PAH, PAICS, PAK2, PALM3, PAPSS2, PARK7, PARP1, PBLD, PC, PCBD1, PCBP1, PCBP2, PCCA, PCCB, PCK1, PCK2, PCM1, PCMT1, PCNA, PCYT1A, PCYT2, PDAP1, PDCD4, PDCD5, PDCD6, PDCD6IP, PDE12, PDHA1, PDHB, PDHX, PDIA3, PDIA4, PDIA5, PDIA6, PDLIM1, PDLIM2, PDLIM7, PDXK, PDXP, PDZK1, PEBP1, PECR, PEG10, PEPD, PEX14, PFDN2, PFKL, PFKM, PFN1, PFN2, PGAM1, PGAM5, PGD, PGK1, PGLS, PGLYRP1, PGM1, PGM2, PGP, PGRMC1, PGRMC2, PHB1, PHB2, PHF5A, PHGDH, PHPT1, PHYH, PHYHD1, PICALM, PIGR, PIN4, PIP4K2B, PIPOX, PIR, PITRM1, PKLR, PKM, PLA2G12B, PLBD1, PLEC, PLG, PLIN2, PLIN3, PLIN4, PLPBP, PLS3, PML, PMM2, PMPCA, PMVK, PNN, PNP, PNPO, POF1B, POFUT1, PON1, PON2, PON3, POR, POSTN, PPA1, PPA2, PPIA, PPIAL4E, PPIB, PPID, PPIF, PPIL1, PPM1A, PPM1G, PPP1CA, PPP1R12A, PPP1R7, PPP2CA, PPP2R1A, PPP5C, PPT1, PRAF2, PRDX1, PRDX2, PRDX3, PRDX4, PRDX5, PRDX6, PRELP, PRG4, PRKAR2A, PRKCSH, PRKDC, PROC, PRODH, PRODH2, PRPF19, PRPF8, PRPS1, PRPS2, PRPSAP1, PRRC1, PRTN3, PRXL2A, PSAP, PSAT1, PSMA1, PSMA2, PSMA3, PSMA4, PSMA5, PSMA6, PSMA7, PSMB1, PSMB2, PSMB3, PSMB5, PSMB6, PSMB7, PSMB8, PSMB9, PSMC1, PSMC2, PSMC3, PSMC4, PSMC5, PSMD1, PSMD11, PSMD14, PSMD2, PSMD6, PSMD7, PSME1, PSME2, PSPH, PTBP1, PTGES2, PTGES3, PTGFRN, PTGR1, PTGR2, PTMA, PTMS, PUF60, PURA, PURB, PYCR1, PYCR2, PYCR3, PYGL, PYM1, QDPR, QPRT, RAB10, RAB11A, RAB14, RAB18, RAB1A, RAB1B, RAB21, RAB2A, RAB5B, RAB5C, RAB6B, RAB7A, RAC1, RACK1, RALY, RAN, RANBP1, RANBP6, RANGAP1, RAP1A, RAP1B, RARS1, RBBP4, RBBP7, RBKS, RBM14, RBM3, RBM8A, RBMX, RBP1, RBP4, RBP5, RBX1, RCC2, RCN1, RDH16, RDX, REEP5, REEP6, RELN, REXO2, RGN, RHD, RHOA, RHOC, RHOG, RIDA, RNF5, RNH1, RNPEP, RNPS1, RPA3, RPE, RPL10, RPL10A, RPL11, RPL12, RPL13, RPL14, RPL15, RPL17, RPL18, RPL18A, RPL19, RPL21, RPL22, RPL23, RPL23A, RPL24, RPL26, RPL27, RPL27A, RPL28, RPL29, RPL3, RPL30, RPL31, RPL32, RPL34, RPL36, RPL36AL, RPL37A, RPL38, RPL4, RPL5, RPL6, RPL7, RPL7A, RPL8, RPL9, RPLP0, RPLP1, RPLP2, RPN1, RPN2, RPS10, RPS11, RPS12, RPS13, RPS14, RPS15A, RPS16, RPS17, RPS18, RPS19, RPS2, RPS20, RPS21, RPS23, RPS24, RPS25, RPS26, RPS27, RPS27A, RPS28, RPS29, RPS3, RPS3A, RPS4X, RPS5, RPS6, RPS7, RPS8, RPS9, RPSA, RRBP1, RRP12, RRS1, RTCB, RTN3, RTN4, RUVBL1, RUVBL2, S100A10, S100A11, S100A4, S100A6, S100A8, S100A9, S100P, SAA2-SAA4, SAE1, SAMHD1, SAR1A, SARDH, SARNP, SAT2, SCAMP3, SCARB1, SCCPDH, SCFD1, SCLY, SCP2, SCRN1, SCRN2, SDHA, SDHB, SDS, SEC13, SEC14L2, SEC22B, SEC23A, SEC23B, SEC23IP, SEC24B, SEC24C, SEC24D, SEC31A, SEC61B, SEC61G, SELENBP1, SEPHS2, SEPTIN7, SERBP1, SERPINA1, SERPINA3, SERPINC1, SERPINF1, SERPINH1, SET, SF1, SF3A3, SF3B1, SF3B2, SF3B5, SFN, SFPQ, SFXN1, SFXN3, SGTA, SH3BGRL, SH3BGRL3, SHMT1, SHMT2, SHOC1, SHTN1, SKIC3, SKP2, SLC15A3, SLC16A1, SLC25A1, SLC25A10, SLC25A11, SLC25A13, SLC25A18, SLC25A20, SLC25A3, SLC25A4, SLC25A5, SLC25A6, SLC27A2, SLC27A5, SLC2A2, SLC35A4, SLC39A14, SLC4A1, SLCO1B1, SLIRP, SMARCD1, SMC3, SMS, SND1, SNRPA, SNRPC, SNRPD1, SNRPD2, SNRPD3, SNRPE, SNRPF, SNRPN, SNTB1, SNU13, SNW1, SNX2, SNX3, SNX6, SOD1, SOD2, SON, SORBS1, SORBS2, SORD, SPCS2, SPR, SPTA1, SPTAN1, SPTBN1, SPTBN2, SQSTM1, SRP14, SRP19, SRP54, SRP68, SRP9, SRPRA, SRPRB, SRRM1, SRSF1, SRSF10, SRSF2, SRSF3, SRSF6, SRXN1, SSB, SSBP1, SSR4, SSRP1, SSU72, ST6GAL1, STARD10, STAT1, STBD1, STIP1, STMN1, STMN2, STOM, STOML2, STX4, SUCLA2, SUCLG1, SUCLG2, SUGT1, SULT1A3, SULT2A1, SUMF2, SUMO2, SUOX, SUPT16H, SYNCRIP, TACO1, TAF15, TAGLN2, TALDO1, TAP1, TARDBP, TARS1, TATDN2, TBC1D8B, TBCA, TBL2, TCEA1, TCEAL7, TCP1, TES, TF, TFPI, TFRC, TGFBI, THBS1, THEM6, THRAP3, THUMPD1, THY1, TIMCC, TIMM10, TIMM13, TIMM50, TIMM8A, TIMM8B, TIMM9, TINAGL1, TJP2, TKFC, TKT, TLN1, TMED10, TMED9, TMEM109, TMEM120A, TMEM205, TMEM41B, TMOD3, TMSB10, TMSB4X, TMT1A, TMT1B, TNC, TNS1, TNXB, TOLLIP, TOM1, TOMM22, TOMM40, TOMM6, TOMM70, TOR1AIP1, TPD52, TPD52L2, TPI1, TPM1, TPM2, TPM3, TPM4, TPP1, TPP2, TPR, TPT1, TRA2B, TRAP1, TRIM25, TRIM28, TRPV1, TSFM, TSPAN13, TST, TSTD1, TTC36, TTC38, TTC39C, TTR, TUBA1B, TUBA1C, TUBA4A, TUBB, TUBB2A, TUBB2B, TUBB3, TUBB4A, TUBB4B, TUBB6, TUBB8, TUFM, TXLNA, TXN, TXNDC17, TXNL1, TXNRD1, U2AF1, UAP1L1, UBA1, UBA5, UBA52, UBE2C, UBE2M, UBE2N, UBE2V1, UBE2V2, UBQLN1, UCHL1, UCHL3, UFD1, UFL1, UFM1, UGDH, UGGT1, UGP2, UGT1A4, UGT1A6, UGT1A9, UGT2B15, UGT2B28, UGT2B4, UGT2B7, UNC50, UPB1, UPF1, UQCRB, UQCRC1, UQCRC2, UQCRFS1, UQCRH, UQCRQ, UROC1, UROD, USO1, USP14, USP5, VAMP3, VAMP8, VAPA, VARS1, VASP, VAT1, VCAN, VCL, VDAC1, VDAC2, VDAC3, VKORC1, VMP1, VPS26A, VTA1, VTN, VWA8, WARS1, WDR1, WDR19, XDH, XPNPEP2, XRCC5, XRCC6, XRN2, XYLB, YARS1, YBX1, YTHDC1, YWHAB, YWHAG, YWHAH, YWHAQ, YWHAZ, ZC3HAV1, ZYX
